Paper: PMC11300600
Gene lists read by software from the paper's tables and supplementary files (Rummagene). Names were converted to human gene symbols, whatever the organism studied; row order is not kept.

Column: 41598_2024_Article_69186.nxml-Table_7-Protein_Name
Genes (10): GABRA1 GABRA3 GABRB1 GABRB2 GABRD GABRG1 GABRG2 GABRG3 GABRR1 GCGR
